Source: Rummagene, which extracts columns of genes from supplementary tables. Genes are given as human symbols even where the study used another organism, and not in the table's order.

Genes (578): AASS, ABAT, ABCB8, ABCD3, ABHD10, ABHD11, ACAA2, ACACB, ACAD11, ACAD8, ACAD9, ACADM, ACADS, ACADSB, ACADVL, ACAT1, ACCS, ACOT2, ACOT7, ACP6, ACSF2, ACSF3, ACSL1, ACSL6, ACSM1, ACSS1, ACSS3, ADCK1, ADCK2, ADHFE1, AGK, AGPAT4, AIFM2, AIFM3, AK3, AKAP10, AKR7A2, ALDH18A1, ALDH2, ALDH3A2, ALDH4A1, ALDH5A1, ALDH7A1, ALDH9A1, ALKBH1, ALKBH7, AMACR, AMT, ANGEL2, ANTKMT, ARMC10, ATAD3A, ATAD3B, ATP23, ATP5F1A, ATP5F1C, ATP5F1D, ATP5IF1, ATP5MC1, ATP5MC3, ATP5MJ, ATP5PD, ATP5PO, ATPAF2, ATPSCKMT, AUH, BAK1, BAX, BBC3, BCAT2, BCKDHA, BCKDHB, BCKDK, BCL2L13, BCO2, BDH1, BLOC1S1, BOK, BOLA1, C1QBP, C2orf69, C5orf63, C8orf82, CARS2, CASP3, CASP8, CASP9, CAT, CBR3, CBR4, CCDC127, CHCHD2, CHCHD3, CHCHD5, CHCHD7, CHPT1, CISD1, CLPB, CLPP, CLYBL, COA1, COA5, COA6, COASY, COMT, COMTD1, COQ2, COQ4, COQ5, COQ6, COQ7, COQ8A, COQ8B, COX11, COX14, COX16, COX4I1, COX6B1, COX6B2, COX8A, COXFA4L3, CPT1B, CPT1C, CRAT, CRLS1, CRYZ, CYB5B, CYB5R3, CYP27A1, D2HGDH, DCAKD, DCXR, DECR1, DELE1, DGLUCY, DGUOK, DHRS1, DHRS4, DHTKD1, DLD, DMAC2, DMPK, DNA2, DNAJC15, DNLZ, DUS2, DUT, EARS2, ECH1, ECHDC1, ECHDC2, ECHDC3, ECI1, ECI2, EHHADH, ELAC2, ENDOG, EPHX2, ERAL1, ETFA, ETFB, ETFBKMT, ETFDH, ETFRF1, ETHE1, FAHD1, FAM185A, FARS2, FASN, FASTK, FASTKD1, FASTKD2, FASTKD3, FASTKD4, FBXL4, FDX1, FDXR, FECH, FH, FIS1, FOXRED1, FPGS, GATB, GATC, GATD3, GATM, GCAT, GCDH, GCSH, GFER, GFM1, GHITM, GLDC, GLOD4, GLRX2, GLRX5, GLS, GLUD1, GLYCTK, GOLPH3, GOT2, GPAT2, GPD2, GPX4, GRHPR, GRPEL1, GSTK1, GSTZ1, GTPBP10, GTPBP3, GUF1, HADH, HADHB, HAGH, HDHD3, HDHD5, HEBP1, HEMK1, HIBADH, HIBCH, HIGD1A, HIGD2A, HINT1, HMGCL, HSD17B4, HSD17B8, HSDL1, HSDL2, HTATIP2, HTRA2, IARS2, IBA57, IMMP2L, IMMT, ISCA1, ISCA2, ISCU, IVD, KGD4, KMO, KYAT3, LACTB, LACTB2, LAP3, LARS2, LETMD1, LIAS, LIG3, LIPT1, LONP1, LRPPRC, LYPLAL1, LYRM4, LYRM7, LYRM9, MAVS, MCAT, MCCC1, MCL1, MCUR1, ME2, ME3, MECR, METAP1D, METTL17, METTL4, METTL8, MFF, MFN1, MFN2, MGME1, MGST3, MICOS10, MICU1, MICU2, MIEF2, MIGA2, MIMS2, MLYCD, MMAB, MMUT, MOCS1, MPC1, MPV17L, MPV17L2, MRM2, MRPL1, MRPL10, MRPL12, MRPL14, MRPL15, MRPL18, MRPL19, MRPL20, MRPL21, MRPL23, MRPL28, MRPL3, MRPL30, MRPL34, MRPL36, MRPL38, MRPL39, MRPL4, MRPL40, MRPL41, MRPL42, MRPL43, MRPL44, MRPL48, MRPL50, MRPL51, MRPL52, MRPL54, MRPL57, MRPS10, MRPS15, MRPS16, MRPS26, MRPS6, MRPS7, MRPS9, MRS2, MSRA, MSRB2, MTARC1, MTARC2, MTERF2, MTERF4, MTFMT, MTFP1, MTFR1, MTG1, MTG2, MTHFD2, MTHFS, MTIF2, MTIF3, MTO1, MTPAP, MTRF1L, MTRFR, MTX1, MUL1, MUTYH, NADK2, NAGS, NARS2, NAXD, NAXE, NBR1, NDUFA10, NDUFA11, NDUFA12, NDUFA13, NDUFA2, NDUFA3, NDUFA6, NDUFA7, NDUFA9, NDUFAF1, NDUFAF5, NDUFAF7, NDUFAF8, NDUFB1, NDUFB10, NDUFB2, NDUFB8, NDUFB9, NDUFC2, NDUFS2, NDUFS4, NDUFS5, NDUFS8, NDUFV2, NDUFV3, NEU4, NIPSNAP1, NIPSNAP3A, NIT1, NLN, NME4, NME6, NMNAT3, NNT, NOA1, NOCT, NRDC, NSUN2, NSUN4, NT5DC2, NT5DC3, NT5M, NUDT13, NUDT2, NUDT5, NUDT9, OAT, OCIAD1, OGDH, OGG1, OMA1, OPA1, OPA3, OSGEPL1, OXLD1, OXNAD1, PAM16, PARK7, PARL, PARS2, PCCA, PCCB, PCK2, PDE2A, PDF, PDHB, PDK1, PDK2, PDPR, PDSS1, PET100, PGS1, PHYH, PICK1, PIF1, PISD, PITRM1, PLD6, PLGRKT, PLPBP, PMAIP1, PNKD, POLDIP2, POLG2, POLRMT, PPA2, PPIF, PRDX2, PRDX3, PRDX5, PRDX6, PRELID1, PRELID3A, PRKACA, PRORP, PRXL2A, PTGR3, PUSL1, PYCR1, PYCR2, QDPR, QRSL1, RAB24, RBFA, RDH13, RECQL4, RHOT1, RIDA, RMDN1, RMND1, RPIA, RPUSD3, RTL10, RTN4IP1, SAMM50, SARDH, SARS2, SCO1, SCO2, SCP2, SDHA, SDHAF4, SDHC, SDR39U1, SDSL, SELENOO, SERAC1, SERHL2, SETD9, SFXN1, SFXN2, SFXN3, SFXN4, SIRT3, SIRT4, SLC25A1, SLC25A10, SLC25A11, SLC25A12, SLC25A13, SLC25A16, SLC25A19, SLC25A21, SLC25A23, SLC25A24, SLC25A25, SLC25A26, SLC25A29, SLC25A34, SLC25A35, SLC25A37, SLC25A38, SLC25A39, SLC25A40, SLC25A41, SLC25A45, SLC25A46, SLC25A51, SLC30A9, SLC8B1, SLIRP, SMDT1, SMIM20, SMIM8, SNAP29, SOD1, SPATA20, SPG7, SPHK2, SPIRE1, SPR, SPRYD4, SPTLC2, SQOR, STX17, STYXL1, SUCLG1, SUCLG2, SUOX, SUPV3L1, SURF1, TAMM41, TCAIM, TDRKH, TFAM, THEM4, TIMM10, TIMM10B, TIMM13, TIMM44, TIMMDC1, TK2, TMEM126B, TMEM14C, TMEM186, TMEM205, TMEM65, TOMM34, TOMM40L, TOMM6, TOMM7, TOP1MT, TOP3A, TRAP1, TRIT1, TRMT61B, TRMU, TRNT1, TSPO, TSTD1, TTC19, TUFM, TXN2, TXNRD1, TXNRD2, UCP2, UNG, UQCC1, USP30, VARS2, VDAC2, VWA8, WARS2, XPNPEP3, YBEY, YME1L1, YRDC
Column: Table1.xlsx-prostatitis_gtex_blood-Unnamed_2

Genes (291): AADAT, ABCD3, ABHD10, ABHD11, ACAD11, ACAD9, ACADM, ACADS, ACCS, ACO2, ACOT2, ACP6, ACSF3, ACSM1, ACSM3, ADCK1, ADCK2, ADCY10, ADHFE1, AGK, AGPAT5, AGXT, AKAP10, ALDH1L2, ALDH7A1, ALDH9A1, ALKBH1, AMT, ANGEL2, ATAD3B, ATP23, ATP5IF1, ATP5MC2, ATP5MC3, ATP5MJ, ATPAF2, BAK1, BCKDHA, BCL2L13, BCL2L2, BCO2, BID, BOK, C8orf82, CARS2, CASP9, CAT, CBR3, CCDC90B, CEP89, CHDH, CKMT1A, CLPP, CMC1, COA1, COA6, COASY, COQ5, COQ6, COQ7, COX14, COX16, COX19, COX6B1, COX7A2L, COX8A, CPOX, CPT1B, CPT1C, CROT, CRYZ, D2HGDH, DCAKD, DCXR, DHODH, DHRS1, DHRS4, DMPK, DNA2, DNAJC11, DNAJC15, DNLZ, EARS2, ECHDC3, ECI1, EFHD1, EHHADH, ELAC2, EPHX2, ETFDH, ETHE1, EXOG, FAHD1, FASTK, FASTKD1, FASTKD4, FECH, FIS1, FOXRED1, GATC, GATD3, GCDH, GCSH, GFM1, GHITM, GLDC, GLRX5, GPAM, GPAT2, GPX4, GRHPR, GRPEL1, GSTK1, GTPBP10, GUF1, HAGH, HDHD3, HIBCH, HSD17B4, HSD17B8, IMMT, IVD, KYAT3, LDHAL6B, LDHB, LDHD, LIG3, LIPT1, LONP1, LRPPRC, LYRM2, LYRM4, LYRM9, MAVS, MFN1, MGME1, MGST3, MIPEP, MIX23, MRM2, MRPL14, MRPL18, MRPL19, MRPL20, MRPL21, MRPL23, MRPL27, MRPL30, MRPL34, MRPL35, MRPL38, MRPL39, MRPL4, MRPL41, MRPL42, MRPL54, MRPL9, MRPS10, MRPS14, MRPS7, MRPS9, MRS2, MTERF4, MTFR1L, MTG1, MTG2, MTHFS, MTIF2, MTIF3, MTO1, MTRES1, MTRF1, MTRF1L, MTX2, MUL1, NAGS, NARS2, NAXE, NDUFA10, NDUFA11, NDUFA3, NDUFA6, NDUFAF1, NDUFAF4, NDUFAF5, NDUFAF8, NDUFB1, NDUFS5, NDUFV1, NDUFV3, NEU4, NIPSNAP1, NIPSNAP2, NIPSNAP3A, NIT1, NIT2, NME4, NME6, NMNAT3, NSUN2, NUDT13, NUDT2, OCIAD1, OGDHL, OMA1, OPA1, OXLD1, PAM16, PARK7, PARS2, PCBD2, PCCB, PDF, PDHB, PDHX, PDK1, PDK2, PIGBOS1, PITRM1, PLGRKT, PPA2, PRELID1, PRELID3A, PTCD1, PTRH1, PXMP4, QRSL1, RAB24, RBFA, RDH13, RHOT1, RIDA, RMDN1, RPIA, SAMM50, SARDH, SARS2, SDHC, SDSL, SERHL2, SETD9, SFXN2, SFXN4, SIRT4, SLC25A18, SLC25A23, SLC25A26, SLC25A27, SLC25A34, SLC25A39, SLC25A41, SLC25A44, SLC25A48, SLC25A51, SLC30A9, SMDT1, SMIM20, SMIM8, SNAP29, SPATA20, SPHK2, STX17, STYXL1, SUCLA2, SUCLG2, SUOX, SURF1, SYNJ2BP, TAMM41, TARS2, TDRKH, TFAM, THEM4, TIMM10, TIMM10B, TIMM44, TK2, TMEM126B, TMEM143, TMEM65, TOMM6, TOMM7, TRAP1, TRIT1, TRMT61B, TRNT1, TUFM, VARS2, WARS2, XPNPEP3, YBEY
Column: Table1.xlsx-prostatitis_gtex_prostate-TableS8

Genes (291): AADAT, ABCD3, ABHD10, ABHD11, ACAD11, ACAD9, ACADM, ACADS, ACCS, ACO2, ACOT2, ACP6, ACSF3, ACSM1, ACSM3, ADCK1, ADCK2, ADCY10, ADHFE1, AGK, AGPAT5, AGXT, AKAP10, ALDH1L2, ALDH7A1, ALDH9A1, ALKBH1, AMT, ANGEL2, ATAD3B, ATP23, ATP5IF1, ATP5MC2, ATP5MC3, ATP5MJ, ATPAF2, BAK1, BCKDHA, BCL2L13, BCL2L2, BCO2, BID, BOK, C8orf82, CARS2, CASP9, CAT, CBR3, CCDC90B, CEP89, CHDH, CKMT1A, CLPP, CMC1, COA1, COA6, COASY, COQ5, COQ6, COQ7, COX14, COX16, COX19, COX6B1, COX7A2L, COX8A, CPOX, CPT1B, CPT1C, CROT, CRYZ, D2HGDH, DCAKD, DCXR, DHODH, DHRS1, DHRS4, DMPK, DNA2, DNAJC11, DNAJC15, DNLZ, EARS2, ECHDC3, ECI1, EFHD1, EHHADH, ELAC2, EPHX2, ETFDH, ETHE1, EXOG, FAHD1, FASTK, FASTKD1, FASTKD4, FECH, FIS1, FOXRED1, GATC, GATD3, GCDH, GCSH, GFM1, GHITM, GLDC, GLRX5, GPAM, GPAT2, GPX4, GRHPR, GRPEL1, GSTK1, GTPBP10, GUF1, HAGH, HDHD3, HIBCH, HSD17B4, HSD17B8, IMMT, IVD, KYAT3, LDHAL6B, LDHB, LDHD, LIG3, LIPT1, LONP1, LRPPRC, LYRM2, LYRM4, LYRM9, MAVS, MFN1, MGME1, MGST3, MIPEP, MIX23, MRM2, MRPL14, MRPL18, MRPL19, MRPL20, MRPL21, MRPL23, MRPL27, MRPL30, MRPL34, MRPL35, MRPL38, MRPL39, MRPL4, MRPL41, MRPL42, MRPL54, MRPL9, MRPS10, MRPS14, MRPS7, MRPS9, MRS2, MTERF4, MTFR1L, MTG1, MTG2, MTHFS, MTIF2, MTIF3, MTO1, MTRES1, MTRF1, MTRF1L, MTX2, MUL1, NAGS, NARS2, NAXE, NDUFA10, NDUFA11, NDUFA3, NDUFA6, NDUFAF1, NDUFAF4, NDUFAF5, NDUFAF8, NDUFB1, NDUFS5, NDUFV1, NDUFV3, NEU4, NIPSNAP1, NIPSNAP2, NIPSNAP3A, NIT1, NIT2, NME4, NME6, NMNAT3, NSUN2, NUDT13, NUDT2, OCIAD1, OGDHL, OMA1, OPA1, OXLD1, PAM16, PARK7, PARS2, PCBD2, PCCB, PDF, PDHB, PDHX, PDK1, PDK2, PITRM1, PLGRKT, PPA2, PRELID1, PRELID3A, PTCD1, PTRH1, PXMP4, QRSL1, RAB24, RBFA, RDH13, RHOT1, RIDA, RMDN1, RPIA, SAMM50, SARDH, SARS2, SCO2, SDHC, SDSL, SERHL2, SETD9, SFXN2, SFXN4, SIRT4, SLC25A18, SLC25A23, SLC25A26, SLC25A27, SLC25A34, SLC25A39, SLC25A41, SLC25A44, SLC25A48, SLC25A51, SLC30A9, SMDT1, SMIM20, SMIM8, SNAP29, SPATA20, SPHK2, STX17, STYXL1, SUCLA2, SUCLG2, SUOX, SURF1, SYNJ2BP, TAMM41, TARS2, TDRKH, TFAM, THEM4, TIMM10, TIMM10B, TIMM44, TK2, TMEM126B, TMEM143, TMEM65, TOMM6, TOMM7, TRAP1, TRIT1, TRMT61B, TRNT1, TUFM, VARS2, WARS2, XPNPEP3, YBEY
Column: Table1.xlsx-prostatitis_gtex_prostate-Unnamed_2

Genes (132): ABHD10, ACAA1, ACADM, ACADSB, ACADVL, ACAT1, ACOT13, ACP6, ACSF2, AKR7A2, ALDH2, ALDH5A1, ALDH6A1, APEX1, ARF5, BCAT2, BCL2, BCL2L2, BID, BOLA1, BOLA3, BPHL, CASP3, CAT, CBR3, CHCHD10, CKMT1A, CKMT2, COMT, CPOX, CRAT, CROT, CRYZ, DARS2, DBI, DCXR, DECR1, DLD, DNAJC30, DTYMK, DUT, ECH1, ECHS1, ECI1, ECI2, ETFA, FABP1, FAHD1, FASN, FH, FHIT, FIS1, GATD3, GATM, GFER, GLRX2, GPX1, GRHPR, GRPEL1, GSR, GSTZ1, GUK1, HADH, HAGH, HDHD3, HEBP1, HIBCH, HINT1, HMGCS2, HSD17B8, HTATIP2, IDI1, IVD, KYAT3, LAP3, LDHB, LYPLAL1, MCCD1, MCEE, MCL1, MDH2, MLYCD, MMAB, MPST, MTHFD2, MTHFS, MTPAP, MTRF1L, MUL1, NAXE, NBR1, NFU1, NIT2, NME4, NT5DC3, NT5M, NUDT2, NUDT5, NUDT9, PAICS, PARK7, PCBD2, PDHX, PDK1, PNPO, PPA2, PPIF, PRDX3, PRDX6, PRKACA, PRXL2A, PTGES2, PTGR3, QDPR, REXO2, RFK, RIDA, RMDN1, RPIA, RTN4IP1, SARS2, SCO1, SCO2, SDSL, SHMT2, SNAP29, SPATA20, SPHK2, THG1L, TMEM70, TSTD1, UQCRB
Column: Table1.xlsx-prostatitis_pqtl-Unnamed_2

Genes (964): AARS2, AASS, ABAT, ABCB10, ABCB6, ABCB8, ABCD2, ABCD3, ABHD10, ABHD11, ACAA1, ACAA2, ACACB, ACAD10, ACAD8, ACAD9, ACADM, ACADS, ACADSB, ACADVL, ACAT1, ACCS, ACLY, ACO2, ACOT11, ACOT13, ACOT2, ACOT7, ACP6, ACSF2, ACSF3, ACSL1, ACSL6, ACSM1, ACSM3, ACSS1, ACSS3, ADCK1, ADCK2, ADCK5, ADCY10, ADHFE1, AFG1L, AFG3L2, AGK, AGMAT, AGPAT4, AGPAT5, AHCYL1, AIFM2, AIFM3, AK2, AK3, AK4, AKAP1, AKAP10, AKR7A2, ALAS1, ALDH18A1, ALDH1B1, ALDH1L2, ALDH2, ALDH3A2, ALDH4A1, ALDH5A1, ALDH6A1, ALDH7A1, ALDH9A1, ALKBH1, ALKBH7, AMACR, AMT, ANGEL2, ANTKMT, APEX1, ARF5, ARG2, ARL2, ARMC10, ASPNAT, ATAD1, ATAD3A, ATAD3B, ATP23, ATP5F1A, ATP5F1B, ATP5F1C, ATP5F1D, ATP5F1E, ATP5IF1, ATP5MC1, ATP5MC2, ATP5MC3, ATP5MF, ATP5MG, ATP5MJ, ATP5MK, ATP5PB, ATP5PD, ATP5PO, ATPAF1, ATPAF2, ATPSCKMT, AUH, AURKAIP1, BAD, BAK1, BAX, BBC3, BCAT2, BCKDHA, BCKDHB, BCKDK, BCL2, BCL2A1, BCL2L1, BCL2L11, BCL2L13, BCL2L2, BCO2, BCS1L, BDH1, BID, BIK, BLOC1S1, BNIP3, BNIP3L, BOK, BOLA1, BOLA3, BPHL, C15orf61, C1QBP, C2orf69, C5orf63, C6orf136, C8orf82, CARS2, CASP3, CASP8, CASP9, CAT, CBR3, CBR4, CCDC127, CCDC90B, CDK5RAP1, CEP89, CHCHD1, CHCHD10, CHCHD2, CHCHD3, CHCHD4, CHCHD5, CHCHD6, CHCHD7, CHDH, CHPT1, CISD1, CKMT2, CLPB, CLPP, CLPX, CLYBL, CMC1, CMC2, CMPK2, COA1, COA3, COA4, COA5, COA6, COA7, COA8, COASY, COMT, COMTD1, COQ10A, COQ10B, COQ2, COQ3, COQ4, COQ5, COQ6, COQ7, COQ8A, COQ8B, COQ9, COX10, COX11, COX14, COX15, COX16, COX17, COX18, COX19, COX20, COX4I1, COX5A, COX6A1, COX6B1, COX6B2, COX6C, COX7A2, COX7A2L, COX8A, COXFA4, CPOX, CPT1A, CPT1B, CPT1C, CPT2, CRAT, CRLS1, CROT, CRY1, CRYZ, CSKMT, CYB5B, CYB5R3, CYC1, CYCS, CYP11A1, CYP24A1, CYP27A1, CYP27B1, D2HGDH, DAP3, DARS2, DBI, DBT, DCAKD, DCXR, DDX28, DECR1, DELE1, DGLUCY, DGUOK, DHODH, DHRS1, DHRS4, DHRS7B, DHTKD1, DHX30, DIABLO, DLAT, DLD, DLST, DMAC1, DMAC2, DMAC2L, DMPK, DNA2, DNAJA3, DNAJC11, DNAJC15, DNAJC19, DNAJC28, DNAJC30, DNAJC4, DNLZ, DNM1L, DTYMK, DUS2, DUT, EARS2, ECH1, ECHDC1, ECHDC2, ECHDC3, ECHS1, ECI1, ECI2, ECSIT, EFHD1, EHHADH, ELAC2, ENDOG, EPHX2, ERAL1, ETFA, ETFB, ETFBKMT, ETFDH, ETFRF1, ETHE1, EXD2, EXOG, FAHD1, FAHD2A, FAM162A, FAM185A, FARS2, FASN, FASTK, FASTKD1, FASTKD2, FASTKD3, FASTKD4, FASTKD5, FBXL4, FDPS, FDX1, FDXR, FECH, FHIT, FIS1, FMC1, FOXRED1, FPGS, FTH1, FXN, GARS1, GATB, GATC, GATD3, GATM, GCAT, GCDH, GDAP1, GFER, GFM1, GFM2, GHITM, GLDC, GLOD4, GLRX2, GLRX5, GLS, GLS2, GLUD1, GLYCTK, GOLPH3, GOT2, GPAM, GPAT2, GPD2, GPT2, GPX1, GPX4, GRHPR, GRPEL1, GRPEL2, GRSF1, GSR, GSTK1, GSTZ1, GTPBP10, GTPBP3, GUF1, GUK1, HADH, HADHA, HADHB, HAGH, HARS2, HDHD3, HDHD5, HEBP1, HEMK1, HIBADH, HIBCH, HIGD1A, HIGD2A, HINT1, HINT2, HINT3, HMGCL, HSCB, HSD17B4, HSD17B8, HSDL1, HSDL2, HSPA9, HSPE1, HTATIP2, HTRA2, IARS2, IBA57, IDE, IDH2, IDH3A, IDH3B, IDI1, IFI27, IMMP2L, IMMT, ISCA1, ISCA2, ISCU, ISOC2, IVD, KARS1, KGD4, KMO, KYAT3, L2HGDH, LACTB, LACTB2, LAP3, LARS2, LDHB, LDHD, LETM2, LETMD1, LIAS, LIG3, LIPT1, LIPT2, LONP1, LRPPRC, LYPLA1, LYPLAL1, LYRM1, LYRM2, LYRM4, LYRM7, LYRM9, MACROD1, MAIP1, MALSU1, MARCHF5, MARS2, MAVS, MCCC1, MCCC2, MCEE, MCL1, MCRIP2, MCUB, MCUR1, MDH2, ME2, ME3, MECR, METAP1D, METTL15, METTL17, METTL4, METTL5, METTL8, MFF, MFN1, MFN2, MGME1, MGST1, MGST3, MICOS10, MICOS13, MICU1, MICU2, MICU3, MIEF1, MIEF2, MIGA2, MIMS1, MIMS2, MIPEP, MISO1, MIX23, MLYCD, MMAA, MMAB, MMADHC, MMUT, MOCS1, MPC1, MPC2, MPST, MPV17, MPV17L2, MRM2, MRM3, MRPL1, MRPL10, MRPL11, MRPL12, MRPL13, MRPL14, MRPL15, MRPL16, MRPL17, MRPL18, MRPL19, MRPL2, MRPL20, MRPL21, MRPL22, MRPL23, MRPL24, MRPL27, MRPL28, MRPL32, MRPL33, MRPL34, MRPL35, MRPL36, MRPL37, MRPL38, MRPL39, MRPL4, MRPL40, MRPL41, MRPL42, MRPL43, MRPL44, MRPL46, MRPL47, MRPL48, MRPL49, MRPL50, MRPL51, MRPL52, MRPL53, MRPL54, MRPL55, MRPL57, MRPL58, MRPL9, MRPS10, MRPS11, MRPS12, MRPS14, MRPS15, MRPS16, MRPS17, MRPS18A, MRPS18B, MRPS18C, MRPS2, MRPS22, MRPS23, MRPS24, MRPS25, MRPS26, MRPS30, MRPS31, MRPS33, MRPS34, MRPS35, MRPS6, MRPS7, MRPS9, MRRF, MRS2, MSRA, MSRB2, MSRB3, MTARC1, MTARC2, MTCH1, MTCH2, MTERF1, MTERF2, MTERF3, MTERF4, MTFMT, MTFP1, MTFR1, MTFR1L, MTG1, MTG2, MTHFD1L, MTHFD2, MTHFD2L, MTHFS, MTIF2, MTIF3, MTO1, MTPAP, MTRES1, MTRF1, MTRF1L, MTRFR, MTX1, MTX2, MTX3, MUL1, MUTYH, NADK2, NAGS, NARS2, NAXD, NAXE, NBR1, NDUFA10, NDUFA11, NDUFA12, NDUFA13, NDUFA2, NDUFA3, NDUFA5, NDUFA6, NDUFA7, NDUFA8, NDUFA9, NDUFAB1, NDUFAF1, NDUFAF2, NDUFAF3, NDUFAF4, NDUFAF5, NDUFAF6, NDUFAF7, NDUFAF8, NDUFB1, NDUFB10, NDUFB2, NDUFB3, NDUFB5, NDUFB6, NDUFB7, NDUFB8, NDUFB9, NDUFC1, NDUFC2, NDUFS1, NDUFS2, NDUFS4, NDUFS5, NDUFS6, NDUFS7, NDUFS8, NDUFV1, NDUFV2, NDUFV3, NFU1, NGRN, NIF3L1, NIPSNAP1, NIPSNAP2, NIPSNAP3A, NIPSNAP3B, NIT1, NIT2, NLN, NLRX1, NME3, NME4, NME6, NMNAT3, NNT, NOA1, NOCT, NRDC, NSUN2, NSUN3, NSUN4, NT5DC2, NT5DC3, NT5M, NTHL1, NUBPL, NUDT13, NUDT19, NUDT2, NUDT5, NUDT6, NUDT8, NUDT9, OAT, OCIAD1, OCIAD2, OGDH, OGG1, OMA1, OPA1, OPA3, OSBPL1A, OSGEPL1, OXA1L, OXCT1, OXCT2, OXLD1, OXNAD1, OXR1, OXSM, PAICS, PAM16, PANK2, PARK7, PARL, PARS2, PCBD2, PCCA, PCCB, PCK2, PDE12, PDE2A, PDF, PDHB, PDHX, PDK1, PDK2, PDK4, PDP1, PDPR, PDSS1, PDSS2, PET100, PGAM5, PGS1, PHB1, PHYH, PICK1, PIF1, PIGBOS1, PINK1, PISD, PITRM1, PLD6, PLGRKT, PLPBP, PLSCR3, PMAIP1, PMPCA, PMPCB, PNKD, PNPLA8, PNPO, PNPT1, POLB, POLDIP2, POLG, POLG2, POLRMT, PPA2, PPIF, PPM1K, PPOX, PPTC7, PRDX2, PRDX3, PRDX5, PRDX6, PRELID1, PRELID2, PRELID3A, PRELID3B, PREPL, PRIMPOL, PRKACA, PRSS35, PRXL2A, PTCD1, PTCD2, PTCD3, PTGES2, PTGR3, PTPMT1, PTRH2, PUS1, PUSL1, PXMP2, PXMP4, PYCR2, QDPR, QRSL1, QTRT1, RAB24, RAB5IF, RARS2, RBFA, RDH13, RDH14, RECQL4, REXO2, RFK, RHOT1, RHOT2, RIDA, RMDN1, RMDN3, RMND1, RNASEH1, ROMO1, RPIA, RPUSD3, RPUSD4, RSAD1, RTL10, RTN4IP1, SAMM50, SARDH, SARS2, SCO1, SCP2, SDHA, SDHAF1, SDHAF2, SDHAF3, SDHAF4, SDHB, SDHC, SDR39U1, SDSL, SELENOO, SEPTIN4, SERAC1, SERHL2, SETD9, SFXN1, SFXN2, SFXN3, SFXN4, SFXN5, SHMT2, SIRT3, SIRT4, SIRT5, SLC25A1, SLC25A10, SLC25A11, SLC25A12, SLC25A13, SLC25A15, SLC25A16, SLC25A19, SLC25A22, SLC25A23, SLC25A24, SLC25A25, SLC25A26, SLC25A27, SLC25A28, SLC25A29, SLC25A3, SLC25A30, SLC25A32, SLC25A34, SLC25A35, SLC25A36, SLC25A37, SLC25A38, SLC25A39, SLC25A4, SLC25A40, SLC25A41, SLC25A42, SLC25A44, SLC25A45, SLC25A46, SLC25A51, SLC30A9, SLC8B1, SLIRP, SMDT1, SMIM20, SMIM8, SNAP29, SND1, SOD1, SPATA20, SPG7, SPHK2, SPIRE1, SPRYD4, SPTLC2, SQOR, SSBP1, STARD7, STOM, STOML2, STX17, STYXL1, SUCLA2, SUCLG1, SUCLG2, SUGCT, SUOX, SUPV3L1, SURF1, SYNJ2BP, TAMM41, TARS2, TCAIM, TDRKH, TEFM, TFAM, TFB1M, TFB2M, THEM4, THEM5, THG1L, THNSL1, TIMCC, TIMM10, TIMM10B, TIMM13, TIMM17A, TIMM21, TIMM22, TIMM29, TIMM44, TIMM50, TIMM9, TIMMDC1, TK2, TMEM11, TMEM126A, TMEM126B, TMEM143, TMEM14C, TMEM177, TMEM186, TMEM205, TMEM65, TMEM70, TOMM20, TOMM22, TOMM34, TOMM40, TOMM40L, TOMM5, TOMM7, TOMM70, TOP1MT, TOP3A, TRAP1, TRIAP1, TRIT1, TRMT1, TRMT10C, TRMT5, TRMT61B, TRMU, TRNT1, TSFM, TSPO, TST, TSTD1, TTC19, TUFM, TWNK, TXN2, TXNRD1, TXNRD2, UCP2, UCP3, UNG, UQCC1, UQCC2, UQCC3, UQCC4, UQCR10, UQCR11, UQCRB, UQCRC1, UQCRC2, UQCRFS1, UQCRH, UQCRQ, USP30, VARS2, VDAC1, VDAC2, VPS13D, VWA8, WARS2, XPNPEP3, YARS2, YBEY, YME1L1, YRDC
Column: Table1.xlsx-pca_eqtlgen-SMR_analysis_and_colocalization_analysis_for_association_between_mitochondrial_gene_expression_and_prostate_cancer_in_eQTLGen

Genes (965): AARS2, AASS, ABAT, ABCB10, ABCB6, ABCB8, ABCD2, ABCD3, ABHD10, ABHD11, ACAA1, ACAA2, ACACB, ACAD10, ACAD8, ACAD9, ACADM, ACADS, ACADSB, ACADVL, ACAT1, ACCS, ACLY, ACO2, ACOT11, ACOT13, ACOT2, ACOT7, ACP6, ACSF2, ACSF3, ACSL1, ACSL6, ACSM1, ACSM3, ACSS1, ACSS3, ADCK1, ADCK2, ADCK5, ADCY10, ADHFE1, AFG1L, AFG3L2, AGK, AGMAT, AGPAT4, AGPAT5, AHCYL1, AIFM2, AIFM3, AK2, AK3, AK4, AKAP1, AKAP10, AKR7A2, ALAS1, ALDH18A1, ALDH1B1, ALDH1L2, ALDH2, ALDH3A2, ALDH4A1, ALDH5A1, ALDH6A1, ALDH7A1, ALDH9A1, ALKBH1, ALKBH7, AMACR, AMT, ANGEL2, ANTKMT, APEX1, ARF5, ARG2, ARL2, ARMC10, ASPNAT, ATAD1, ATAD3A, ATAD3B, ATP23, ATP5F1A, ATP5F1B, ATP5F1C, ATP5F1D, ATP5F1E, ATP5IF1, ATP5MC1, ATP5MC2, ATP5MC3, ATP5MF, ATP5MG, ATP5MJ, ATP5MK, ATP5PB, ATP5PD, ATP5PO, ATPAF1, ATPAF2, ATPSCKMT, AUH, AURKAIP1, BAD, BAK1, BAX, BBC3, BCAT2, BCKDHA, BCKDHB, BCKDK, BCL2, BCL2A1, BCL2L1, BCL2L11, BCL2L13, BCL2L2, BCO2, BCS1L, BDH1, BID, BIK, BLOC1S1, BNIP3, BNIP3L, BOK, BOLA1, BOLA3, BPHL, C15orf61, C1QBP, C2orf69, C5orf63, C6orf136, C8orf82, CARS2, CASP3, CASP8, CASP9, CAT, CBR3, CBR4, CCDC127, CCDC90B, CDK5RAP1, CEP89, CHCHD1, CHCHD10, CHCHD2, CHCHD3, CHCHD4, CHCHD5, CHCHD6, CHCHD7, CHDH, CHPT1, CISD1, CKMT2, CLPB, CLPP, CLPX, CLYBL, CMC1, CMC2, CMPK2, COA1, COA3, COA4, COA5, COA6, COA7, COA8, COASY, COMT, COMTD1, COQ10A, COQ10B, COQ2, COQ3, COQ4, COQ5, COQ6, COQ7, COQ8A, COQ8B, COQ9, COX10, COX11, COX14, COX15, COX16, COX17, COX18, COX19, COX20, COX4I1, COX5A, COX6A1, COX6B1, COX6B2, COX6C, COX7A2, COX7A2L, COX8A, COXFA4, CPOX, CPT1A, CPT1B, CPT1C, CPT2, CRAT, CRLS1, CROT, CRY1, CRYZ, CSKMT, CYB5B, CYB5R3, CYC1, CYCS, CYP11A1, CYP24A1, CYP27A1, CYP27B1, D2HGDH, DAP3, DARS2, DBI, DBT, DCAKD, DCXR, DDX28, DECR1, DELE1, DGLUCY, DGUOK, DHODH, DHRS1, DHRS4, DHRS7B, DHTKD1, DHX30, DIABLO, DLAT, DLD, DLST, DMAC1, DMAC2, DMAC2L, DMPK, DNA2, DNAJA3, DNAJC11, DNAJC15, DNAJC19, DNAJC28, DNAJC30, DNAJC4, DNLZ, DNM1L, DTYMK, DUS2, DUT, EARS2, ECH1, ECHDC1, ECHDC2, ECHDC3, ECHS1, ECI1, ECI2, ECSIT, EFHD1, EHHADH, ELAC2, ENDOG, EPHX2, ERAL1, ETFA, ETFB, ETFBKMT, ETFDH, ETFRF1, ETHE1, EXD2, EXOG, FAHD1, FAHD2A, FAM162A, FAM185A, FARS2, FASN, FASTK, FASTKD1, FASTKD2, FASTKD3, FASTKD4, FASTKD5, FBXL4, FDPS, FDX1, FDXR, FECH, FHIT, FIS1, FMC1, FOXRED1, FPGS, FTH1, FXN, GARS1, GATB, GATC, GATD3, GATM, GCAT, GCDH, GDAP1, GFER, GFM1, GFM2, GHITM, GLDC, GLOD4, GLRX2, GLRX5, GLS, GLS2, GLUD1, GLYCTK, GOLPH3, GOT2, GPAM, GPAT2, GPD2, GPT2, GPX1, GPX4, GRHPR, GRPEL1, GRPEL2, GRSF1, GSR, GSTK1, GSTZ1, GTPBP10, GTPBP3, GUF1, GUK1, HADH, HADHA, HADHB, HAGH, HARS2, HDHD3, HDHD5, HEBP1, HEMK1, HIBADH, HIBCH, HIGD1A, HIGD2A, HINT1, HINT2, HINT3, HMGCL, HSCB, HSD17B4, HSD17B8, HSDL1, HSDL2, HSPA9, HSPE1, HTATIP2, HTRA2, IARS2, IBA57, IDE, IDH2, IDH3A, IDH3B, IDI1, IFI27, IMMP2L, IMMT, ISCA1, ISCA2, ISCU, ISOC2, IVD, KARS1, KGD4, KMO, KYAT3, L2HGDH, LACTB, LACTB2, LAP3, LARS2, LDHB, LDHD, LETM2, LETMD1, LIAS, LIG3, LIPT1, LIPT2, LONP1, LRPPRC, LYPLA1, LYPLAL1, LYRM1, LYRM2, LYRM4, LYRM7, LYRM9, MACROD1, MAIP1, MALSU1, MARCHF5, MARS2, MAVS, MCCC1, MCCC2, MCEE, MCL1, MCRIP2, MCUB, MCUR1, MDH2, ME2, ME3, MECR, METAP1D, METTL15, METTL17, METTL4, METTL5, METTL8, MFF, MFN1, MFN2, MGME1, MGST1, MGST3, MICOS10, MICOS13, MICU1, MICU2, MICU3, MIEF1, MIEF2, MIGA2, MIMS1, MIMS2, MIPEP, MISO1, MIX23, MLYCD, MMAA, MMAB, MMADHC, MMUT, MOCS1, MPC1, MPC2, MPST, MPV17, MPV17L2, MRM2, MRM3, MRPL1, MRPL10, MRPL11, MRPL12, MRPL13, MRPL14, MRPL15, MRPL16, MRPL17, MRPL18, MRPL19, MRPL2, MRPL20, MRPL21, MRPL22, MRPL23, MRPL24, MRPL27, MRPL28, MRPL32, MRPL33, MRPL34, MRPL35, MRPL36, MRPL37, MRPL38, MRPL39, MRPL4, MRPL40, MRPL41, MRPL42, MRPL43, MRPL44, MRPL46, MRPL47, MRPL48, MRPL49, MRPL50, MRPL51, MRPL52, MRPL53, MRPL54, MRPL55, MRPL57, MRPL58, MRPL9, MRPS10, MRPS11, MRPS12, MRPS14, MRPS15, MRPS16, MRPS17, MRPS18A, MRPS18B, MRPS18C, MRPS2, MRPS22, MRPS23, MRPS24, MRPS25, MRPS26, MRPS30, MRPS31, MRPS33, MRPS34, MRPS35, MRPS6, MRPS7, MRPS9, MRRF, MRS2, MSRA, MSRB2, MSRB3, MTARC1, MTARC2, MTCH1, MTCH2, MTERF1, MTERF2, MTERF3, MTERF4, MTFMT, MTFP1, MTFR1, MTFR1L, MTG1, MTG2, MTHFD1L, MTHFD2, MTHFD2L, MTHFS, MTIF2, MTIF3, MTO1, MTPAP, MTRES1, MTRF1, MTRF1L, MTRFR, MTX1, MTX2, MTX3, MUL1, MUTYH, NADK2, NAGS, NARS2, NAXD, NAXE, NBR1, NDUFA10, NDUFA11, NDUFA12, NDUFA13, NDUFA2, NDUFA3, NDUFA5, NDUFA6, NDUFA7, NDUFA8, NDUFA9, NDUFAB1, NDUFAF1, NDUFAF2, NDUFAF3, NDUFAF4, NDUFAF5, NDUFAF6, NDUFAF7, NDUFAF8, NDUFB1, NDUFB10, NDUFB2, NDUFB3, NDUFB5, NDUFB6, NDUFB7, NDUFB8, NDUFB9, NDUFC1, NDUFC2, NDUFS1, NDUFS2, NDUFS4, NDUFS5, NDUFS6, NDUFS7, NDUFS8, NDUFV1, NDUFV2, NDUFV3, NFU1, NGRN, NIF3L1, NIPSNAP1, NIPSNAP2, NIPSNAP3A, NIPSNAP3B, NIT1, NIT2, NLN, NLRX1, NME3, NME4, NME6, NMNAT3, NNT, NOA1, NOCT, NRDC, NSUN2, NSUN3, NSUN4, NT5DC2, NT5DC3, NT5M, NTHL1, NUBPL, NUDT13, NUDT19, NUDT2, NUDT5, NUDT6, NUDT8, NUDT9, OAT, OCIAD1, OCIAD2, OGDH, OGG1, OMA1, OPA1, OPA3, OSBPL1A, OSGEPL1, OXA1L, OXCT1, OXCT2, OXLD1, OXNAD1, OXR1, OXSM, PAICS, PAM16, PANK2, PARK7, PARL, PARS2, PCBD2, PCCA, PCCB, PCK2, PDE12, PDE2A, PDF, PDHB, PDHX, PDK1, PDK2, PDK4, PDP1, PDPR, PDSS1, PDSS2, PET100, PGAM5, PGS1, PHB1, PHYH, PICK1, PIF1, PIGBOS1, PINK1, PISD, PITRM1, PLD6, PLGRKT, PLPBP, PLSCR3, PMAIP1, PMPCA, PMPCB, PNKD, PNPLA8, PNPO, PNPT1, POLB, POLDIP2, POLG, POLG2, POLRMT, PPA2, PPIF, PPM1K, PPOX, PPTC7, PRDX2, PRDX3, PRDX5, PRDX6, PRELID1, PRELID2, PRELID3A, PRELID3B, PREPL, PRIMPOL, PRKACA, PRSS35, PRXL2A, PTCD1, PTCD2, PTCD3, PTGES2, PTGR3, PTPMT1, PTRH2, PUS1, PUSL1, PXMP2, PXMP4, PYCR2, QDPR, QRSL1, QTRT1, RAB24, RAB5IF, RARS2, RBFA, RDH13, RDH14, RECQL4, REXO2, RFK, RHOT1, RHOT2, RIDA, RMDN1, RMDN3, RMND1, RNASEH1, ROMO1, RPIA, RPUSD3, RPUSD4, RSAD1, RTL10, RTN4IP1, SAMM50, SARDH, SARS2, SCO1, SCP2, SDHA, SDHAF1, SDHAF2, SDHAF3, SDHAF4, SDHB, SDHC, SDR39U1, SDSL, SELENOO, SEPTIN4, SERAC1, SERHL2, SETD9, SFXN1, SFXN2, SFXN3, SFXN4, SFXN5, SHMT2, SIRT3, SIRT4, SIRT5, SLC25A1, SLC25A10, SLC25A11, SLC25A12, SLC25A13, SLC25A15, SLC25A16, SLC25A19, SLC25A22, SLC25A23, SLC25A24, SLC25A25, SLC25A26, SLC25A27, SLC25A28, SLC25A29, SLC25A3, SLC25A30, SLC25A32, SLC25A34, SLC25A35, SLC25A36, SLC25A37, SLC25A38, SLC25A39, SLC25A4, SLC25A40, SLC25A41, SLC25A42, SLC25A44, SLC25A45, SLC25A46, SLC25A51, SLC30A9, SLC8B1, SLIRP, SMDT1, SMIM20, SMIM8, SNAP29, SND1, SOD1, SOD2, SPATA20, SPG7, SPHK2, SPIRE1, SPRYD4, SPTLC2, SQOR, SSBP1, STARD7, STOM, STOML2, STX17, STYXL1, SUCLA2, SUCLG1, SUCLG2, SUGCT, SUOX, SUPV3L1, SURF1, SYNJ2BP, TAMM41, TARS2, TCAIM, TDRKH, TEFM, TFAM, TFB1M, TFB2M, THEM4, THEM5, THG1L, THNSL1, TIMCC, TIMM10, TIMM10B, TIMM13, TIMM17A, TIMM21, TIMM22, TIMM29, TIMM44, TIMM50, TIMM9, TIMMDC1, TK2, TMEM11, TMEM126A, TMEM126B, TMEM143, TMEM14C, TMEM177, TMEM186, TMEM205, TMEM65, TMEM70, TOMM20, TOMM22, TOMM34, TOMM40, TOMM40L, TOMM5, TOMM7, TOMM70, TOP1MT, TOP3A, TRAP1, TRIAP1, TRIT1, TRMT1, TRMT10C, TRMT5, TRMT61B, TRMU, TRNT1, TSFM, TSPO, TST, TSTD1, TTC19, TUFM, TWNK, TXN2, TXNRD1, TXNRD2, UCP2, UCP3, UNG, UQCC1, UQCC2, UQCC3, UQCC4, UQCR10, UQCR11, UQCRB, UQCRC1, UQCRC2, UQCRFS1, UQCRH, UQCRQ, USP30, VARS2, VDAC1, VDAC2, VPS13D, VWA8, WARS2, XPNPEP3, YARS2, YBEY, YME1L1, YRDC
Column: Table1.xlsx-pca_eqtlgen-Unnamed_3

Paper: PMC12411192 (part 3 of 4)
